Paper: PMC9545831
Gene lists read by software from the paper's tables and supplementary files (Rummagene). Names were converted to human gene symbols, whatever the organism studied; row order is not kept.

Column: PATH-257-593-s008.xlsx-Table_S8-Unnamed_6
Caption: and neck cancer driver genes [48] (FBXW7, TGFBR2) are described in supplementary material, Table **S8**  Table S8. Nonsynonymous protein coding somatic mutations in oral cancer driver genes in oral primary tumour (OPT) and oral leukoplakia (OLK)  Click here for additional data file
Genes (13): ARID2, CASP8, CDKN2A, EPHA2, FAT1, FBXW7, HLA-B, HRAS, KMT2B, NOTCH1, PIK3CA, TGFBR2, TP53

Column: PATH-257-593-s010.xlsx-Table_S11-Table_S11_Upregulated_genes_that_are_associated_with_cellular_migration_and_invasion_and_cellular_stemness_in_CASP8_mutated_tumour_OPT_and_leukoplakia_OLK
Caption: with mutated CASP8, but not in those without any CASP8 mutation (supplementary material, Table **S11**)  Table S11. Upregulated genes that are associated with cellular migration and invasion and cellular stemness in CASP8 mutated tumour (OPT) and leukoplakia (OLK)  Click here for additional data file
Genes (13): ALDH1L2, APOBEC3B, CALB2, FABP4, FMOD, FOLH1, HMOX1, LYZ, MBD1, SLC39A8, TNFRSF17, WNT10A, XBP1

Column: PATH-257-593-s003.xlsx-Table_S6-Unnamed_1
Caption: tumour in the oral cavity (n = 11, additionally recruited patients; supplementary material, Table **S6**)  Table S6. Somatic mutations in exonic regions found in leukoplakia of 11 individuals without presence of tumour in the oral cavity  Click here for additional data file
Genes (121): AGXT, ANKRD26, ARF4, ARFGEF3, ARHGDIG, ARID2, ASH1L, ASXL1, ATP6V1H, ATXN7L1, C8G, CACNA1I, CALCR, CCIN, CD248, CHD1, CHRNB1, CLSPN, COIL, CPNE6, CRYBA4, CSK, CTSW, DGCR2, DHX36, DNA2, DNASE2B, DNMBP, DOK2, DOK7, DUSP15, FAM120A, FAM20B, FAM234A, FMNL2, GDPD4, GLUD2, GNPTAB, GPRASP1, GRIN2D, H3-5, HERC2, HNRNPH1, IGFBP5, KMT2C, KRTAP5-5, LGALS4, MAPK15, MAST1, MDN1, MRPL24, MYO10, NACA2, NEDD4L, NEFM, NPAS2, NRSN1, OR5M3, PAQR9, PKD1L1, PKDREJ, PPP1R9A, PRRC1, PTCHD1, RFC3, RNF103, RNF175, RNF32, ROBO2, RYR2, SDHD, SECISBP2L, SETD6, SETX, SH3BP2, SLC7A1, SSRP1, ST6GAL1, TANC1, TBKBP1, TEKT5, TENM1, TIAM2, TMEM132A, TOGARAM1, TRPA1, TSPYL1, UBR1, VWCE, WDR91, ZNF100, ZNF107, ZNF117, ZNF138, ZNF141, ZNF208, ZNF253, ZNF254, ZNF257, ZNF273, ZNF429, ZNF43, ZNF430, ZNF431, ZNF493, ZNF578, ZNF626, ZNF675, ZNF680, ZNF681, ZNF682, ZNF695, ZNF708, ZNF716, ZNF732, ZNF737, ZNF845, ZNF85, ZNF880, ZNF91, ZNF92

Column: PATH-257-593-s018.xlsx-Table_S10-Unnamed_1
Caption: biopsies taken from an OSCC patient by Tabatabaeifar et al [49] (supplementary material, Table **S10**)  Table S10. Somatic mutations from multiple biopsies from an OSCC patient having evidence of field cancerization by Tabatabaeifar et al [49]  Click here for additional data file
Genes (122): ACIN1, ADAMTS18, ADAMTS9, AGO4, AKAP9, AP3B2, ATAD5, ATP13A1, BMP7, BMX, BPIFB4, BRSK1, CARMIL1, CASP8, CCDC102B, CCDC150, CDC20, CDHR1, CENPF, COL28A1, COL6A3, CXCR1, CYFIP2, CYLD, DGCR8, DST, ELFN1, FAT2, FKBP15, GCC1, GHDC, GJD2, GON4L, GPR137B, GRM5, GYS2, HEATR1, HECW1, HIGD2A, HLA-B, HMGCS2, HNRNPUL2, HOXB3, HUWE1, HYAL3, IFT57, ITGBL1, KPNA6, KRT25, LAMB2, LATS1, LMLN, LRRC55, LRRC70, LTN1, MAGI2, MED25, MIMS1, MN1, MRPS33, MYH14, MYO9B, NAGK, NBEA, NDUFB6, NLRP11, NR2E3, NRIP1, OPN1LW, OR51G2, PCDHGB6, PITPNM1, PIWIL4, PLCL1, PLXNA2, PPP2R5D, PRKCD, PRTG, PTPN14, PTPRF, RABEP2, RAD51B, RBBP6, RETREG3, REXO1, RFC2, RGS22, RGS9, RNF31, RREB1, RYR1, RYR2, SCN10A, SETBP1, SGIP1, SMG1, SRCAP, STK31, SUDS3, SUPT20HL1, TBC1D8, TBX19, TCOF1, TENM4, TIFAB, TLN1, TLR8, TMC8, TMEM231, TMEM74B, TOP2A, TP53, TTN, UBE2E1, UEVLD, USF3, ZFHX2, ZNF121, ZNF423, ZNF721, ZNF816, ZNF93

Column: PATH-257-593-s001.xlsx-Table_S14-Table_S14_Number_of_patients_with_copy_number_deletion_in_DNA_repair_pathway_genes_in_tumour_and_leukoplakia_lesions
Caption: more often (p < 0.02, Fisher's exact test) compared to leukoplakia (supplementary material, Table **S14**)  Table S14. Number of patients with copy number deletion in DNA repair pathway genes in tumour and leukoplakia lesions  Click here for additional data file
Genes (13): ERCC1, ERCC2, ERCC4, GTF2H3, LIG1, PALB2, POLB, POLD1, POLR2I, RAD23A, RFC5, XAB2, XRCC1
